Source: Rummagene, which extracts columns of genes from supplementary tables. Genes are given as human symbols even where the study used another organism, and not in the table's order.

Genes (2270): S100A4, CD69, ARHGAP17, RNF213, PLAA, PSMD8, EEF1E1, GMFG, SLC43A3, NT5C3A, RYR3, FABP3, DNM1L, TRPC6, PAFAH1B1, VSIR, ECE1, PGD, DCTD, LPL, SMYD5, PSMA6, RAC1, ATL3, VPS29, CZIB, EEA1, DCUN1D1, TSPAN2, ATP6V1G1, CLCNKB, CDC42, CLIC4, SLMAP, CRACD, TRAF6, LTF, SELP, GNB2, PPM1F, YWHAQ, TGFBI, DPP9, ATOX1, PTGS1, SPTAN1, STX12, ILK, BCAP31, RASGRP2, ATP1A1, MANF, EGF, SHMT1, ARHGAP15, ACYP2, ZYX, EXOC7, GPS1, UBE2V1, ACTN4, HSPA9, RASA3, CRBN, UFD1, DCHS2, DARS1, RGS17, YWHAH, PPP2R5E, TIMCC, MACF1, SYTL4, HERC6, VPS25, SMAP1, CXCL5, GLO1, FKBP15, RGS6, CD151, ARHGEF1, EPS15, CEACAM18, TEX9, DLD, CFHR1, STX7, SLC25A3, ASAP1, C17orf75, TPP1, DDB1, MPP1, MYL12A, PDLIM1, TKFC, DNAJA2, CALCOCO1, CD59, TRIM6, YWHAE, PHKB, PRSS23, VAMP8, TSG101, PCCB, PPIF, CPNE2, C2CD5, GCLM, SLIT1, HADHB, FTH1, GGCT, NQO2, HSPA4, LAMB1, CANT1, PRDX4, RAD23B, HUWE1, ATP5F1A, CD40, CLINT1, AP1S2, FYB1, MAN2A2, GBA1, GOLPH3, PSMC5, GSTM5, IGLL5, SKP1, ANGPT1, TBCC, TMCC2, DNAJC3, GSTM1, RAP1GDS1, CSNK2B, ATP5F1D, ARF5, TXNDC17, NAPRT, BTK, CRYL1, TANGO2, EEF1B2, TBL1XR1, STT3B, TXN, PKHD1L1, DST, ERBIN, IPO7, EIF4A1, PTPRA, SCPEP1, PLXNA4, CYFIP1, GATD3, AHSA1, AKR1B1, NAA10, IDH1, ACAP2, FGFR1OP2, ARFGEF1, HLA-A, SYNCRIP, ACADM, TPM2, CELA3B, RGS18, DDAH2, TAB2, ENOX1, SEPTIN6, SYK, CCN2, ASAP2, SULF2, VPS13A, TMOD3, PIEZO2, FASN, TLN2, ARHGAP18, CEP83, GLB1, CD63, PEPD, HADH, UROS, FN3K, RIN3, CLTA, COPS7A, C20orf202, RUVBL1, FLOT2, ITGA2B, HSBP1, CEP131, DNAJC9, ST6GAL1, TIAL1, HTATSF1, RPS12, UQCRC1, SKAP2, SDHA, PCMT1, DNAJC10, VAPA, TOB2, FDPS, SLC44A1, ADO, EIF1AY, PITPNA, GSK3A, ST13, MIB1, PSMB1, FNBP1L, GUSB, RANBP1, UBE2L3, ACSS1, ERLEC1, AIFM1, F2, PNLIP, SLC16A7, GLRX, UFM1, PRMT3, ARL6IP1, ACTR1A, PNPO, GPRIN1, ME2, EIF5A, MOB4, TYMP, SUCLA2, EIF3J, LDHB, ACADSB, MTM1, FHL1, HECTD3, DNAJB6, BTD, PPP2CB, RNH1, CACYBP, TSPAN33, BIN2, MAOB, MYH9, VAPB, HYPK, ARMC3, TSC22D4, RAB6D, HERC4, GTPBP2, ABCA4, MTSS1, ECI1, HSPA5, ANXA6, GLG1, PAICS, TARS3, ARPC1A, ACAT2, PRKAG1, CDC25C, FKBP4, SSR4, GPX4, CA13, MIX23, HSD17B12, RAE1, PLXDC2, FGA, DNAJB1, ZNF324B, CIAO2A, GATD1, TSPAN9, NT5C, CUL5, PGM1, PSMD5, RAB35, CORO1B, BCL2L1, GNG5, GALK1, LY6G6F, PSMA7, ESAM, MCU, RPL12, PRUNE1, DDOST, VIPAS39, PROSER2, RTRAF, MIF, VTN, ADAM10, MAPRE1, PRKCB, MYCBP, SLAIN2, GSTT2, TMX3, LIPA, TRIM56, RAB21, CPXM1, PARK7, CRTAP, RPL22, WDR47, TPI1, DAP, FAM3C, ATP5IF1, DAAM1, CUL3, HNRNPF, PDIA5, IKBKG, DMTN, CADPS, TMEM63A, IHO1, CBR3, PURA, CP, RTN4, NLRX1, ESCO1, ACO2, LOXL3, INPP4B, SUMO3, RAB38, ITGA2, GSTZ1, IL18, UGGT1, PPP1CB, ARL8B, RALA, ARHGAP45, STK39, LIMA1, KRT5, GP9, FER, RCHY1, PABPC1, DCXR, TCFL5, MTMR2, MPIG6B, ELOC, ARHGEF2, WDR44, CDV3, VTA1, PGP, AP1M1, STOM, EEF1G, ARMH3, PGAM5, GCA, SNTB1, AKT2, PLXNA3, GSN, HINT2, ACOT7, TREML1, LCMT1, VEGFC, RTN1, MPDU1, NIT1, ASRGL1, RAB6B, TWF2, APOA2, ALDOC, EFHD2, IPO9, S100A8, VWF, RAB3C, CHCHD3, SPTB, CHMP6, ETHE1, SH3BGRL2, BDNF, CELA2A, GSK3B, PRADC1, DERA, PPME1, EIF3I, TRIM21, DECR1, DIABLO, AP2A1, CHMP4A, DPYSL5, ARPC3, ADD3, SUSD1, CCNB3, RPSA, SNAPIN, MAPRE2, PRSS1, GNG11, CARD14, TUBA1C, CDC42BPB, PACSIN2, LIN7C, FKBP1A, TOMM70, IFT25, PXK, DNM3, FHL2, PSMC6, GOT2, MAPK14, RP2, PPL, CHID1, VPS37A, CSGALNACT1, LSM4, CCDC6, MYL6, PREP, PSMB6, FN3KRP, NECAB1, OXSR1, ARHGAP25, KAT8, LTA4H, HLA-B, CD2AP, CALR, SRC, RPS28, RABEP1, INPP5A, RIPK2, PSMB10, CDS2, STRN4, GDI2, AMPD2, PSMD12, STRN3, PEBP1, C1S, ZAP70, RDX, ERP29, RAB11FIP3, TEKT3, EIF3H, S100A11, ADD1, APPL1, C4BPA, ARHGDIB, DDT, PGLS, NHERF1, PDIA4, CAMLG, KPNB1, ACAD9, CAPRIN1, CRTAC1, LIMS1, RAP2B, PPP3R1, LYPLAL1, TRAPPC4, A1BG, ARPC2, TARS1, LONP1, DYNLL1, MVD, RIMOC1, AP2S1, P2RY14, TTC5, GMPS, G6PD, GAS2L1, TMED10, NECAP2, YES1, C8B, SH3BGRL, RNASE4, GLTP, NUP93, EFEMP1, CNPY3, TRIM25, CPPED1, NDUFV2, ECHS1, CAMK1, NT5C2, PTPRC, GNAQ, UBE2M, KPRP, LAMP2, CTPS1, UBA3, ACY1, RILPL2, MYL4, PTTG1IP, CCR4, CD38, PPP2R5C, EIF4G2, AP2B1, SEMA4D, NAPG, PTGIR, GIT1, MMP1, ATP6V0D1, HGD, GRHPR, CNPY2, ABHD14B, GABARAPL2, FES, NCKAP1, HNRNPH3, CSNK1G2, DDX1, KANSL1L, SNX12, LGALS3BP, PGK2, PPCDC, ATIC, CCDC9B, IRGQ, IDE, BAG5, ADSS2, ALB, PCLO, PDCD6, COX6B1, THBS1, VASP, BAG6, USH1C, SNX6, PLEK, PGK1, ZNF621, SNX5, KATNAL1, LAMA4, HBB, ENOPH1, GOSR2, EIF3K, PWP1, PLCB2, CD84, YARS1, GH1, PF4V1, PRKACB, UBA7, IARS2, ESYT2, F2RL3, ATP8A2, SAR1A, NEDD4, ENAM, MAN2A1, AHSG, GCSAML, TBXAS1, SALL2, ELOB, GP5, ACTBL2, PI4KA, HSP90AB1, MCMBP, TAP1, ARSA, FOLR3, CMPK1, CUL2, SEC24C, HDHD2, WDR1, CSRP1, CD55, AAK1, ACLY, PCSK6, EHD4, USO1, MAPK1, DAZAP1, CEP350, CCDC25, FN1, PSMD1, PTBP1, PRPS1, ADH5, P4HB, SIAE, XPO7, ISOC1, PSMD13, PCDHGA12, PDHA1, KRT78, PRMT5, MAN1A1, WARS1, COPS8, ASL, TUFM, SLC2A3, RBP4, COX6C, C1orf198, ARFGAP2, SCRN1, SH3BGR, ARHGAP4, ME1, EXOC5, MAN2B1, PCYT2, PTGR2, CCL5, EIF2B2, SORD, STAT6, GUCY1B1, BCAP29, PTCHD3, PPP3CB, NBEAL2, CMIP, ACYP1, MAP2K6, GSDMD, IDH3A, MCTS1, TXNDC5, CALD1, UBE3C, UBA1, CLEC11A, ACTB, CCT5, SNX9, PTPN1, TTC1, TTYH3, TFG, PPARD, PPIL3, YKT6, CMTM5, VCP, SERPING1, SLC44A2, APP, SPTBN5, PLSCR1, ACTR3, VARS1, CIP2A, PRNP, LPCAT3, SUCLG1, UBC, TTC9C, FLII, CLIP2, ZC3H12A, VPS16, ROCK2, APMAP, PLCG2, RAB13, ACADVL, APCS, PTPN11, TIMM10, TUBB4B, PGRMC2, ATP5MK, SEPTIN11, CORO1C, HSPD1, SH3BGRL3, GIPC3, PCBP2, WIPF1, CRKL, GATM, H4C1, ARF4, PACS1, APOC1, TDP1, MTDH, CSE1L, RENBP, HSPE1, MTHFS, TUBGCP4, UFC1, SLC27A4, UBE2I, AIF1, ANKMY2, ARHGDIA, IST1, EIF4H, ANP32B, APEH, PDIA6, MAP1B, SACS, STT3A, ALOX12, ACP1, EEF2, PSMD4, UAP1L1, NUDC, METAP1, DOCK11, LZIC, ITGA6, GALNT2, ANXA4, NENF, GFUS, DNAJA1, SLC25A6, AK3, NPLOC4, LIMD2, ARL8A, RGCC, PCBP1, TNXB, BNIP5, PLEKHF2, VPS36, DMRTC1, RHOF, CCDC91, TMED8, GRN, PSME1, GMFB, STIP1, PTK7, SACM1L, RAB8B, MYCBP2, ART4, APOBR, ABLIM3, FLNA, ITIH3, YIPF6, PPCS, TAP2, NAA15, PPP1CC, BROX, INPP5B, FRMD4B, ANXA1, ACTN1, AP3M1, HPX, RAB3GAP1, CSNK2A2, AGAP2, GAK, LGALS1, SEPTIN9, CC2D1B, PYGL, CHMP1A, SOS2, UBA6, CBR1, VIM, RMDN3, CHMP4B, LEPROT, YWHAZ, SLC25A25, PDE5A, PPP1R9B, GMPR2, CYRIB, EIF4E, RDH11, PLS3, COMMD6, LDLR, LRRC31, LRRC59, EIF2S1, HARS1, SND1, PLXNB2, TAOK3, AKT1, ZMPSTE24, GET4, NAV3, THEMIS, STK10, GET3, FXR1, ARL6IP5, CTDSP1, FBLN5, TIMP1, PAIP1, CDC37, LSM2, TUBA8, TBC1D5, PHETA2, CANX, PMVK, APPL2, BOLA2, ITGA5, AP1S1, BLOC1S2, AMY1A, APOBEC3G, CCT4, CRK, NCSTN, LCP1, SERPINE1, RARRES2, STXBP1, APOA1, CHMP5, ANXA5, C16orf96, UFL1, SPTBN1, PTPRJ, RAB24, PLP2, TMED7, COX7A2, TAB1, CAPNS1, MAP4, DENND3, REPS2, PFDN2, RYR2, ZFAND1, PSMD11, EML3, GORASP2, EPN1, TREML2, ACBD3, ADGB, SLC4A10, HSP90B1, TSNAX, IRAG1, PMP2, RAD23A, PGAP2, AP2A2, OPHN1, TMSB4X, CAP1, NUMB, CA1, PROS1, RNF31, TRAPPC2, ALDH7A1, LHFPL2, NCKIPSD, IGF2, HLA-DPB1, XPNPEP1, CAD, ABCB4, TSPAN4, YWHAG, GMPPB, PPP6R3, FLG2, GOLGB1, LGALSL, NAP1L1, RAB5C, MSRB3, PRXL2B, PLEKHO2, TC2N, POLR3A, HLA-C, CTSA, LCP2, HNRNPDL, AFG3L2, TIPRL, ERP44, RABGAP1, CAVIN2, USP15, CUL9, GLRX5, DDX6, SDHB, INPP1, ATP5MC1, PLEKHJ1, NIT2, STK24, LRRC14B, PSMC4, UBE2F, KPNA5, CC2D1A, DGLUCY, DOCK5, S100A6, RBCK1, STMN1, MTURN, CFL1, HMGB3, FEM1A, SMIM5, MDP1, PPM1B, DNM1, ATP2C1, ROCK1, HSPH1, TWSG1, LYPLA2, UGP2, SMAP2, PRKCD, MIEN1, PGRMC1, FERMT3, UBASH3B, QDPR, GSPT1, PSMB7, ABRACL, TTR, PSMC2, ARF3, ANO6, PRKAR1B, TBC1D23, KRT71, RAB32, RAB14, LSM5, TPM3, CHCHD4, GLRX3, PTPN6, PFKL, ABCC1, LRRC23, PLIN3, NEXN, TMED5, RAD50, GFM2, CST3, PLEKHG3, ITPR1, CLU, RAB5A, SNAP23, DCPH1, TMX1, LGALS8, GAPDH, GGH, TPM1, KRT83, STXBP5, UBE2G1, MTAP, PKP1, COPS2, NME1, SUMF2, DOK3, CLSTN1, GSTO1, RBX1, CRAT, PDE2A, ITIH4, PBDC1, ITGB1, MICALL2, PPIA, MYO10, PSME2, DYNLL2, MYH14, FHL3, PANX1, COL6A5, GSTP1, CPAP, PARVB, TRAPPC11, PRKAR2A, ACTR1B, SSR3, POTEF, VPS13C, IQGAP2, DPEP2, AGPS, DAG1, PCYOX1L, SSH1, OSBP, ARFGAP3, VPS28, PPP6R1, RPL3, EIF5B, METAP2, PRDX6, PTPN23, PPP1R7, SERPINF1, KRT33B, PLEC, GNPTG, CD40LG, GRPEL1, PHB1, VAV3, EML2, RAB7A, PIGA, DOK1, EIF2S3, DHX32, NANS, EPRS1, ARPC5L, PTGES3, TALDO1, TFPI, CAND1, HPRT1, SPN, CCDC88B, SDC4, PSMA5, RARS1, RAB4B, RTN2, PFDN6, HK1, P2RX1, JAM3, SNCA, MGMT, ENO3, DSTN, BBS9, UBE2K, GYS2, OXCT1, ALMS1, HBA1, ATP6V1E1, LPP, GANAB, SBDS, PFDN4, PLA2G4A, GNAI3, GALT, SERPINB1, ANG, MYCT1, MAP10, ABCB9, AP1G1, CAB39, MPST, SLC6A20, LSM1, MPL, PPP1R12C, RBM24, IDH2, SELENOP, AGFG1, SULT1A1, DCTN1, HEBP2, VCL, TBCB, DYNC1H1, OGDH, CTSD, CYBC1, GTPBP1, MGLL, PPP3CA, CD99, CAPZA2, C4orf54, DCTN3, FHIP2A, LAMTOR2, PURB, WBP2, MSN, SCARF1, CD5L, CTSC, MYLK2, ATP5PB, ELAVL1, ST3GAL6, UROD, UBE2L6, KIF5B, PDAP1, KIF2A, GRM3, RABGGTB, PRKCA, CD9, AQR, DLST, PFDN1, HEBP1, PSMD3, UBE2J1, CCDC88A, PITRM1, GPD2, DOK2, RAB1A, DPYSL4, LRRC32, CA2, GSTK1, CD46, GOT1, RPS6KA2, TMEM109, TUBB, COL1A2, PIK3CB, PRKCSH, DOCK8, EIF3B, MTMR9, BTN1A1, ATP6V1H, DSP, CUL1, NAGK, TUBA4A, PSAP, SLK, NEBL, NID2, CALHM5, MBNL1, CTSS, COPS7B, PPIL1, ADK, ANXA7, SERPINB6, XK, PLG, TMEM40, COL5A2, EML4, FKBP2, TAGLN3, GNAZ, TKT, NRDC, DBNL, SNX1, REEP5, PTP4A2, DAB2, HLCS, RUFY1, NPEPPS, PPP2R5A, NMNAT3, ENPP4, IRAK4, LTBP1, OSBPL8, ETF1, NRGN, SSBP1, PSMC3, TRDN, ARHGAP10, RAB8A, SLC6A4, SORBS2, AIP, CIRBP, TM9SF2, PGM2L1, YOD1, TST, CLASP1, PSMD10, RGS10, SPACA5, KCNAB2, DNAJB11, GGA1, TBC1D10B, NUCB2, CLPX, MAPK7, PTPA, NIBAN1, CALU, RPS2, EPHX2, DCTN4, HADHA, CFH, PAAF1, CBL, BPNT1, VTI1A, RAB10, SLC25A1, COX4I1, STXBP3, COL11A2, CD82, NALF1, GPI, PGM2, ASPH, ATAD2B, RITA1, PF4, SCAMP2, TGFB1, TPMT, CBFB, COPZ1, C11orf68, EIF4G1, AAMDC, ETFB, ARHGEF7, BZW1, LMAN1, MAN2C1, BABAM1, GALM, STAT5B, ICAM2, PPP2CA, USP24, NHLRC2, EPDR1, UQCRB, DLGAP4, CAT, CALML5, ISYNA1, ATP5F1B, NOMO3, FIBP, HNRNPA3, COPE, CNOT1, ABI1, MVP, ABCB6, ENSA, MICAL1, ECH1, HSPA8, RRP9, IFI44, CCT2, NUDT2, GP1BB, COPG2, NAP1L4, ALDH1A1, TSN, UBE2O, PDK1, COMT, PIP4K2A, HPCAL1, PLA2G1B, FGD3, SSR1, COASY, CNN2, MAP2K1, KRT76, FBXW5, MYH8, APRT, F11R, CORO1A, FBN1, SEC23A, RAB27B, ENO1, S100A9, FARSB, LAMTOR3, DDX19A, KLK11, CRELD2, RGS19, PLCB3, AP2M1, SH3GLB2, COPS6, HS1BP3, MYLK, VPS26B, RPL35A, PPP1R14A, TM9SF3, PDGFB, PMS2, ZC3HAV1L, PRDX3, BRK1, INPP5D, LXN, ACAP1, AP3S1, APOB, ABCE1, ARRB1, PLOD3, SRRM2, GMPR, UCHL3, PTPN12, VDAC2, PSMB8, GJB2, MAPK3, CCT8, SUGT1, HTRA1, CD36, UQCRC2, COTL1, DTX3L, ACSL4, KRT14, PPA1, PPID, SCP2, MAGED2, NAGA, TACC1, AK2, PSMF1, SLC16A3, UBR4, SOD2, QNG1, ERAP1, CLEC1B, MOB3C, SYT4, ACSS2, CAPZB, RSU1, ANXA11, MYH7, SERPINB9, IMPA1, FAM120A, TPP2, FGG, MYADM, PSMB3, WTAP, PPA2, CTSW, TXNDC12, TSPAN14, PRDX5, CTRC, DUSP3, HRNR, LYPLA1, VPS35, KIAA0513, COX5B, ABCB8, DNAJB2, DENR, TRAPPC3, NUDCD1, NRBP1, SH3GLB1, RAB6A, ITGB5, A2M, QSOX1, COL1A1, SCCPDH, NUP210L, CHMP2A, UBE2D3, FARSA, SELENOF, KIF25, PRKAR2B, TRIP10, OR1M1, ENDOD1, OPA1, VAMP7, ALDH16A1, ALAD, NDUFS1, GPX1, CAPZA1, GK3, TMPRSS11E, FYN, KCNH5, AHCY, VAMP3, SEC13, FAM234A, MYO18A, RAN, ANXA3, TJP2, GOLGA3, EIF4A2, TIMM13, SRGN, WDFY1, PTPN7, APOA4, TOR4A, HP, PPAT, PLXNB3, NUDT3, MAT2A, KRT1, DLGAP1, STAT1, RRAGC, GDI1, TMED9, S100B, SERPINA1, COL17A1, ATP5ME, CPNE1, MGAT5, MDH2, STK38, PPP2R1A, RCN1, AP1B1, STK26, PDCL3, EFNB1, GNAI2, ACTL6B, GAPDHS, TPD52, GNB1, H3-3A, NMI, SCRN2, ACOT9, PARD3, VPS52, PSMA3, GUCY1A1, DCD, HSPG2, CD226, NAE1, AMBP, EEF1D, PDIA3, GC, CEP164, ATP5F1E, RAB2A, CLPS, LYN, LRRC47, MDN1, ELMO1, STAT3, C4B, ACOT1, MYO9A, GNAS, DCTN2, USP14, CCT3, NCK1, RAB11B, LRRFIP2, KPNA4, EIF3E, AP1G2, SRI, PDGFA, PSMC1, SPRYD4, OTUB1, ZNF598, SULT1A3, MED24, NUDT5, CPA1, ACSL5, ASMTL, ITGB3, SPTA1, SORT1, ARAP1, HRG, LYZ, ENO2, MAPKAPK2, KRAS, VDAC1, PKN1, MAPK9, SEC11A, STAMBP, ATXN10, PHF6, EPHA3, SMIM1, MYO1C, SLC3A2, SLC18A2, BID, ETFA, MSMP, TRIM23, HSPA2, PNMA8B, FUT8, MYH10, GP1BA, MLEC, STX3, EIF2S2, UTRN, TNFAIP8, PA2G4, GAB4, DYNC1LI1, WAS, C3, ATE1, RFTN1, PITPNC1, NT5DC4, HGS, RAC2, NARS1, TMBIM1, B2M, GLIPR2, XPO1, MOGS, TMEM123, PUDP, APOE, DPYSL2, RAB1B, HYI, HPSE, HPR, SERPINH1, ORM2, STBD1, NIPSNAP3A, HEXB, RAP1A, SDF2L1, MYO5A, REXO2, FABP5, UBR1, OLA1, MCTP1, MPP7, GSS, HSP90AA1, HNRNPK, MAPKAPK3, PLCXD2, ACTG1, SCYL2, UPF1, RHEB, PAXX, IMMT, CSTB, ADSL, FH, EXOC2, FSTL1, SEPTIN5, USP5, EIF3A, CPNE3, TBC1D15, PRDX1, PICALM, HCLS1, TAOK1, NDUFS3, RAB30, VWA5A, SHMT2, MESD, SF3A1, MOB2, ISG15, TSPAN32, BLVRA, VPS4A, PSMB9, UBL4A, HEXA, CYB5B, RRBP1, ARHGAP6, ARHGAP1, RPN2, SCRN3, ARPC4, ACAT1, COPB1, RPN1, CNST, CLIP1, HMGCL, GLOD4, CTBS, MYDGF, MASTL, PSMB4, UBE2V2, ATP6V1B2, F5, GMPPA, ATP5PD, BRD9, CASP3, PSMD2, HLA-E, NEK9, PPBP, ATG3, C19orf33, FAM177A1, RELA, PDXP, POTEJ, KRT10, XDH, MYL9, ARMCX3, DMD, PPP1CA, ECHDC1, CD93, DNM2, IRAG2, PCTP, DPP7, ANKRD27, PSME3IP1, CELA1, RAB22A, PSMA2, TTC7B, SEC31A, CYTH2, FLG, PPM1A, FLNB, GNB5, ZZEF1, WDR13, ABCF1, CASP4, RABGGTA, NSF, COCH, BLVRB, HSD17B4, PNP, XYLT2, TRAFD1, KNG1, CTSZ, AP3B1, ALDH5A1, AKAP19, CUTA, FLOT1, PRKG1, COPS3, UBE2N, RRAS, CRYZ, CEP170, REV3L, PFDN5, GRPEL2, EIF4G3, TAGLN2, RALBP1, NNT, HSPA6, SGTA, BLMH, BKGD, KALRN, RAB37, EIF3L, TMF1, SCYL1, BANF1, CPT2, COL3A1, RAB18, PRRC1, TGOLN2, USP7, EPB41, CLEC3B, NAA16, RHOG, EIF3D, GART, ITIH2, DAPP1, TMEM167A, AARS1, TMED2, ARL3, CCNY, VBP1, TSPAN15, TOM1L2, COPS4, MVB12B, HBD, EPS15L1, SYNE2, LMNTD1, AKAP17A, MOB1B, NDUFA5, P3H1, PRTFDC1, UBE2H, NUTF2, USP47, ABHD11, RAP1GAP2, PDCD6IP, SMS, VPS4B, APLP2, ESD, CYB5R3, PSMD9, OSTF1, PYGB, TWF1, VPS37B, SOD1, CRLF3, PFN1, ACAA1, GNB4, PDCD10, ORM1, DLG4, DTD1, LGALS7, STK3, PITHD1, PRSS2, STXBP2, ALDH4A1, EHD3, POLD4, PFAS, NECTIN1, NME2, SERPINA3, ECPAS, PLIN2, TP53I3, CD109, EMILIN1, TRIM58, RO60, LMNA, MMRN1, RANBP6, LASP1, IVD, ATP5PO, CKAP5, HHIPL2, CCT6A, TUBAL3, ARL15, ACOX1, HYCC1, AZGP1, GP6, F13A1, WT1, CCT7, KRT2, FAHD2B, XPOT, FMR1, SEC23IP, CNP, ARHGEF12, VWA3B, MAVS, CRYZL1, GRK6, CMTM6, AP3D1, TPM4, F2R, BAX, BMP1, PTPN18, CXCR4, PPP6C, ALDOA, GRIPAP1, PSMD14, AFM, CCS, PECAM1, CXCL1, GUCY2D, PIK3R1, TIMP3, CELF2, WASF2, MTPN, TXNL1, DHRS7, BSG, TOM1L1, HOOK3, UACA, LMAN2, PRKCQ, CSK, PSMA4, UBFD1, KLC1, PKM, PRPS2, SLC25A5, TXNRD1, BNIP1, ABLIM1, TPT1, HTRA2, MFGE8, PPP5C, SERTAD4, ANK1, PRKAR1A, GYG1, GAMT, CLIC5, SNAP29, FCGR2A, COPS5, CARS2, WRN, JTB, NPM1, TRIOBP, LRBA, CDC50A, GRAP2, DBN1, ADCY6, RABGAP1L, NELL2, PDLIM7, LACTB2, STRAP, TF, PTER, CERT1, HSD17B10, ERCC2, RAB4A, FIS1, RAP1B, IGF1R, LAMP1, CUL4B, MDH1, MAP3K5, CYCS, NUCLEOLIN, GRB2, CAPN1, ISCU, TOLLIP, ESYT1, COPA, TPD52L2, TBC1D22A, SPARC, DDX3X, FAH, FAM217A, KTN1, COPB2, SERPINC1, MTMR12, PSMB2, MINDY1, PTMA, SH3GL1, CAPN2, CIAPIN1, RASA1, AMT, AIMP1, NAPA, EMD, CALM2, KRT6A, NAXE, C5, CAMK2D, NSFL1C, TBC1D13, CD47, PHPT1, CEBPZ, HIBCH, ATP2A3, ADPRH, PGAM1, WIPI1, PAPSS1, STX4, ADAMDEC1, HSPA1A, STK4, HEATR5B, HINT1, TBXA2R, CLTC, PIK3CG, ALDH9A1, TBCA, C9, PITPNB, IFI35, CNOT12, KDELR1, EIF4B, CARS1, HAGH, TNIK, BIRC6, APOH, SERPINE2, CLDN3, CAST, LRRFIP1, BRCC3, RPIA, PSMA1, VAV1, PPP1R3E, DOCK10, ABHD10, PRR19, EIF3G, ASAH1, PHYKPL, DSG1, SERINC3, TSPO, TIMP2, SLC9A9, WDR11, C1QBP, CLTB, AK1, MT-CO2, IBTK, SPIN4, PRPSAP2, CFB, ATP6V1C1, INF2, PAK2, CD58, PTK2, NCKAP1L, EIF6, ATP6V1A, CIAO1, AKR1A1, HABP2, NAA50, CDK5RAP3, SEMA3C, LAP3, NUCB1, ARCN1, BTN3A3, SMTN, CLPP, EHD1, TLN1, EDC4, NID1, SEPTIN7, CS, PRKACA, DEK, BICD2, HDAC6, AHCYL1, LANCL1, CLIC1, PPP2R2A, AP4M1, CLN5, FCER1G, LDHA, KRT9, PSMD6, CRYBG3, GSTM3, DCTN5, SCFD1, MAGEB1, EIF2B1, FKBP5, ACTR2, FERMT2, PRKAA1, KIF16B, CASP6, CACNG6, WNK1, CTRL, PSTPIP2, RABL6, IPO5, TBC1D9B, ATP2A2, CNDP2, STON2, VIL1, KASH5, PDLIM5, STRN, WDR37, FGB, PFKP, AKR7A2, SEC22B, MEMO1, GAPVD1, SFRP4, PTRHD1, BZW2, RAI1, GBE1, STX11, PEAR1, CTTN, VDAC3, LSM3, SNX2, THBS2, STK11, CATSPERE, ATP5F1C, HYOU1, EHHADH, SIRT2, TTC27, CASS4, CLDN5, RHOA, PRDX2, LAMC1, RTCB, NCK2, DIAPH1, ACO1, CFAP100, FKBP3, RAB5B, TUBB1, ANXA2, RPS21, GCLC, AVEN, KRT16, UNC13D, ATP6V1D, STIM1, CHKB, M6PR, PIP4P2, VPS45, PPIB, HLA-DRB1, DPP3, EEF1A1, SHPK, MPI, SLA2, LAT, UNC45A, FHOD1, AGL, PPP1R12A, ARPC1B, MAT2B, TGFB1I1, EXOC8, NECTIN2, TNPO1, YWHAB, ARPC5, PGLYRP2, WASF3, CTDSPL, PTGR1, GALK2, FKBP1B, GLUD1, LPA, CSNK2A1, BCOR, COPG1, SURF4, GSR, RTN3, ATP8A1, SLFN14, TCP1, USP9X, PDE3A, ZNF385C, MTHFD1, PNKD, ACTC1, PDGFD, MSRA, RAB3GAP2, GNA13, ECM1, HSPB1, PGBD5, SEPTIN8
Column: spectrum.03273-24-s0002.xlsx-P-M_vs_P显著性差异分析-Gene_Name

Paper: PMC12210860
